Source: Rummagene, which extracts columns of genes from supplementary tables. Genes are given as human symbols even where the study used another organism, and not in the table's order.

Genes (41): ABL1, AFF3, AKT1, ALK, APC, ARID5B, BRAF, BRCA1, CDH1, CDKN2A, CDKN2B, CHEK2, ETV6, FANCA, FANCB, FLT3, GATA3, IKZF1, IKZF3, JAK1, JAK2, JAK3, KRAS, MSH2, MSH6, NF1, NF2, NOTCH1, NRAS, PALB2, PAX5, PDGFRB, PMS2, PTCH1, PTEN, RB1, RET, RUNX1, SDHA, SDHB, TP53
Column: 41375_2024_2173_MOESM1_ESM.pdf-1-a

Genes (42): ABCB11, AIP, ATM, BAP1, BLM, CD27, CDC73, CDKN1C, CEBPA, CREBBP, CTLA4, CTR9, DIS3L2, EZH2, FAS, FBXW7, GATA2, GPC3, GPR161, HAVCR2, HRAS, ITK, LIG4, MEN1, NBN, NSD1, PHOX2B, PIK3CA, RECQL4, REST, SAMD9, SAMD9L, SETBP1, SH2D1A, SMARCA4, SMARCB1, SMARCE1, STK11, TRIM28, TRIM37, TSC1, VHL
Column: 41375_2024_2173_MOESM1_ESM.pdf-2-a

Genes (45): A2ML1, ACD, BRIP1, BUB1B, CBL, CEP57, CTC1, DDB2, DKC1, EGLN1, EGLN2, EPCAM, ERCC2, ERCC3, ERCC4, ERCC5, FANCC, FANCD2, FANCE, FANCF, FANCG, FANCI, FANCL, FH, LZTR1, MAP2K1, MAP2K2, MLH1, NHP2, NOP10, PARN, POLH, PTCH2, PTPN11, RAD51C, RAF1, RIT1, RPL11, RPL35A, RPL5, RPS10, TSC2, USB1, WAS, WT1
Column: 41375_2024_2173_MOESM1_ESM.pdf-3-a

Genes (22): CALR, MPL, RPS17, RPS19, RPS24, RPS26, RPS7, RTEL1, SDHAF2, SDHC, SDHD, SHOC2, SLX4, SOS1, SUFU, TERT, TINF2, TPMT, TRIP13, WRAP53, XPA, XPC
Column: 41375_2024_2173_MOESM1_ESM.pdf-4-a

Paper: PMC10997515
